Paper: PMC9465881 (part 1 of 5)
Source: Rummagene, which extracts columns of genes from supplementary tables. Genes are given as human symbols even where the study used another organism, and not in the table's order.

Column: 13148_2022_1329_MOESM5_ESM.xlsx-Sheet1-Gene_names
Caption: Since neither the mdC levels, the m**5**  Additional file 5. Proteomics data MOLM-13 comparison AzaC and AzadC
Genes (2227): COPS5, RPL27A, RPL32, ARFGEF2, NBN, NDC1, PMVK, CDC37, CCDC51, PAFAH1B3, ACTA1, CAPZA2, ITGAL, PACSIN2, MED16, ITPR1, DIS3L, FERMT3, HSPA8, SCLY, SPAG9, AKAP8, PTPRJ, RAVER1, CASP1, HECTD1, PPP1R27, NDUFA9, TUBGCP4, GATAD2B, XAB2, SMAD4, GYG1, TFIP11, ATP5F1D, RIF1, UTP6, PRPF19, OPLAH, RNF40, MVP, CTH, TXNDC5, SCYL1, DHPS, PPIA, TXNL1, RNF2, ZNF592, INTS2, PHC3, CCAR1, NCAPG2, HEATR1, UTRN, TAB1, DDRGK1, IMMT, KPNA6, PFKL, TUBB4B, STAT6, DLD, SMARCD2, PRIM1, SPTLC1, PTGES3L-AARSD1, NUCLEOLIN, MRPL50, OSBPL8, MPO, TCERG1, ASCC2, HBS1L, KDM3A, CNOT9, PLOD1, RBCK1, ERP29, IRF8, PRRC1, EPHX1, MORF4L1, DNAJA3, ACTR2, HECTD3, ATP1B3, SMARCA4, HSPH1, IDH2, TMED9, VPS33B, FLOT2, WAS, GMIP, SEC23B, TIMM13, SCAMP3, ACTN1, PDS5B, PIN1, EIF2A, TYMP, AIP, ZNF318, CLPP, ADH5, EIF6, ZNF787, WDR77, ACAT2, RRP9, MTHFD2, PSMD6, SDHB, EIF4G3, POP7, SERBP1, PDCD10, MCM6, PNPT1, NAA15, ITGB1, LEMD2, ICAM3, PIK3CB, SCRIB, CPQ, SDF2L1, NIT1, PCID2, GOT1, PRMT5, MCAT, NUCB2, RAN, IQGAP1, NDUFB8, EVL, PYCR3, ACIN1, CRK, BIN2, MIF, DDX56, LMNB1, IDH3A, USP39, FLAD1, IARS2, HSD17B4, PPAT, ANXA11, TPM3, IFI35, ATAD2, TUBA1A, ASS1, TFCP2, RASA3, MRPL19, RNASE2, AAK1, HPDL, HLA-B, GEMIN5, EIF3A, PSMA4, UBXN1, PUF60, FLNB, NOL6, U2AF1, TPI1, VPS33A, NUDT21, POP1, MTAP, UBE2T, ATXN10, MSH2, AP2A2, L2HGDH, ARHGAP17, MRPL57, NSUN5, SEPHS2, NUP43, COLGALT1, COPS3, IMPDH2, SERPINB1, DNTTIP2, HK2, TBCE, RFC1, MAN2C1, CCT7, EIF3M, RPS14, BLMH, ABCD3, FABP5, DDX51, POLG, CCAR2, RACK1, AAMP, TUBA1C, SUGT1, ZFAND1, ERLIN1, ALDOC, PSMD2, SAMHD1, NCAPH, AIMP1, NDUFAF3, CUL2, RPRD1B, AGO2, PGAM1, MCM2, UBE3A, INF2, MYO1G, GCAT, VRK1, XPO4, PAK2, LONP2, ESYT2, MDN1, URB1, CDK11A, BCKDHA, CAT, ARMC8, NOP9, GPHRB, SLIRP, ABCE1, CCT8, COQ6, NSUN2, TPR, NUP160, INTS9, ANXA6, PELO, GTF2I, ATP6V1E1, RBBP4, SPC24, SMARCE1, OGA, PYCR1, TIMM44, ECI1, MRE11, ERCC3, PYM1, LAMP1, SARS2, THOP1, GBE1, RNASET2, MT-CO2, RAD50, SRRM2, EFTUD2, IDE, WDR74, LPXN, XPO7, ADAR, ARHGAP1, SRSF5, PRDX5, YWHAB, PIGT, SRSF7, EWSR1, HNRNPD, IARS1, GMFG, RBMX, DDX19A, AP2B1, LILRB4, CORO1A, EPB41L3, HSP90AB1, SLX9, GNPDA1, FYN, PIK3AP1, RAB3GAP1, MRPL24, RBM4, SAMD9, MCCC2, CLTC, FTL, PRKCD, DYNC1LI1, PCK2, GDI1, ARF1, SMARCB1, HMGB1, FKBP15, H2AC20, TBL1XR1, RPL6, SNRPG, SNAP23, PCBP1, RINL, NUP88, GATAD2A, ZC3H15, MRPS6, RAB1B, SPAST, CHD8, RBM25, RAB3D, NUDT5, DLST, PGAM5, HNRNPL, DUS1L, FRYL, MRTO4, MAPK1, RAB11FIP1, GYS1, SRP54, HNRNPH2, MRPL10, PSMA2, NPEPPS, PAK1IP1, LCP1, SSBP1, DNAJC13, LUC7L2, COPA, RAB4A, PPP6R2, TMT1B, ZFR, KLC1, RFTN1, RIOK2, VDAC3, ARHGAP4, AFG3L2, HSPA4L, GINS4, CCDC47, ADNP, BYSL, UCHL3, KLHDC4, TOE1, GRPEL1, EDC3, TOM1, RASA1, CARM1, RNASEH2B, PPP1R18, ABHD16A, BRD7, SNX5, MTMR6, RALGAPB, RPL7, SNAPIN, MORC3, PDXP, DEF6, NDUFV2, OSBP, PSMC2, CNN2, NOL11, DFFA, EARS2, ACTR1B, TRMT112, CERS2, AAAS, FRY, RABEPK, RTRAF, USP5, DNAJC8, GTF2F1, XRCC5, ELANE, SLC25A12, ADK, PLCB3, RIOX1, PES1, ESD, NMT1, EIF5A, RWDD4, GNL1, RPS17, GUSB, GSTK1, EML2, ESYT1, ATP1A1, HLA-A, SHMT2, KHSRP, PSMB3, GPKOW, TRIM38, SUN2, AGL, NLE1, GTF2H1, SLC3A2, G3BP1, KPNA2, HSPA14, APMAP, NHP2, MRPL17, SRSF1, ELMO1, SRPRB, MRPL53, VAPA, SEC23IP, MYBBP1A, RABGGTA, NOL7, SEC63, OTUB1, TMX4, TXLNA, VAV3, ASNS, HSP90B1, PMPCB, USP24, HSD17B10, HAUS5, NDUFS3, GALM, LRPPRC, CCNK, BTAF1, RABL6, TRIP4, UPF1, ATP2B4, PSMB10, ELP3, ZNF598, NCKIPSD, ANAPC1, AHCTF1, RPL36, TRIM28, ARRB1, PDCD5, TSR1, ETV6, MRPL38, LAS1L, DNAJB11, HNRNPLL, THOC3, ALDH1L2, SRI, PDE12, GAPDH, UPF2, COQ8A, TMEM214, CPPED1, SNRNP40, PRRC2C, PREX1, ABHD14B, CT45A3, IMPA1, ACAA2, TYROBP, ENO1, STT3A, THRAP3, NFATC2, IPO11, THUMPD1, LARP1, RPS21, XPO1, VPS25, PNN, PRPSAP2, OLA1, MMS19, COX6B1, CTPS1, UBQLN1, COPS4, SRP72, IMPACT, ENOPH1, NAXE, SLC25A5, HINT1, LMNA, WNK1, WDR43, RAB2A, TFAM, ABRACL, ARHGEF6, PWP1, PPP4R2, NUP107, FMNL1, PSMD9, GID8, TEX30, SF3A3, CAPG, GNB2, PSMB4, DLAT, SCAMP2, FEN1, PFAS, ME2, LRRC47, PARVG, POLR1C, CMAS, MRI1, SATB2, PSMB7, NAPA, RRBP1, METTL13, CSNK2A1, LARS1, MCM7, ATM, TUBA4A, LYZ, PM20D2, KPNA4, SEC24C, PYGL, NUP93, COPG2, RNPEP, GPT2, NUDT16L1, NUP85, AP2A1, NCOA5, CENPV, FANCI, BLVRB, RPS6, CTSZ, RNF31, ATP5F1C, MYO18A, DUT, LTA4H, IKBKB, FNDC3B, SRSF3, GFUS, SNX3, ACOT1, RETREG2, DOCK8, DYNLL2, ASF1A, RPL13A, TAP1, CYRIB, HNRNPDL, FBXO30, NBEAL2, ACTR1A, GAA, CNOT6L, EIF1AY, TST, PRPF4, ELAVL1, PEX5, CHD4, APOBR, CFL1, RPS20, PREP, RPL13, ZYX, SMU1, MEPCE, MAP3K20, FAM120A, DHODH, ATG5, BDH1, RPS7, MDH2, POLE3, G3BP2, TUBGCP2, ALDH1B1, ZNF326, NOP2, COPS2, NSD3, ATL2, MKRN2, PHGDH, RCC1, RANBP2, SAMSN1, ECH1, RPS5, CPNE1, ADSS2, EIF3K, YIF1B, SMC2, PDCD11, METTL1, PSME2, SRM, PTRH2, VPS13C, COX5A, PDLIM1, POLDIP3, NAGLU, KCMF1, GALK1, TAF2, RAF1, LRCH1, RPA2, EIF3F, NT5C, NSMAF, ANAPC5, ZW10, EIF3G, SF3A1, TCEA1, CCDC6, GON7, PLAUR, WDR6, SCFD1, AUP1, UTP3, HSD17B12, RPS3, FBXL6, PSMD3, MRPL13, CCT2, CRKL, STK4, VIRMA, POLA1, HARS1, HYOU1, FNTA, SNRNP200, NEK7, MRPS27, SNRPD3, GLG1, CCDC22, NDUFA5, ANP32B, ERP44, PSMB6, FBL, AHCY, UBE2D2, EZH2, RXRB, SNRPD2, AKR1A1, CCDC88B, VPS13D, NHERF1, ACTR3, EFHD2, ABCF1, APOBEC3C, RPS13, ALAD, SPR, MYG1, MTDH, ACACA, AATF, ERLIN2, VPS4A, HADHA, MCRIP2, TOR2A, PRDX6, PSMD1, ANXA7, EXOSC7, NAA35, GLYR1, APEX1, GSS, APPL1, OVCA2, RPS16, THOC6, DNAJC2, DHX8, PSMD5, PDCD6, GIT2, IDH3B, PLRG1, SEC24D, EIF5, WDR1, ARPC2, RBM3, HACL1, LRPAP1, RELA, CBX3, NCAPG, HMGB2, NOC4L, EEF1A1, DDX6, GHDC, NAT10, NUP205, DNAJA1, CSTF2T, BCAT1, PSMC4, DNAJB1, BAG2, GET3, RBM27, SH3BGRL, RECQL4, C1QBP, DENND3, ATP6V1A, DDX17, POLR3E, GNL2, SART3, NEK9, ARL8B, LAT2, ADPGK, UBE4B, DHX37, HK1, NASP, SCAF4, RNASEH2C, PDIA3, NUCB1, EPRS1, COQ5, PTGES3, PNPO, MTCH2, RPS6KA1, CAPN1, TTLL12, PSMA5, KCNAB2, DYNC1H1, RAB7A, SAFB, APEH, ATP5F1A, AASDHPPT, ABHD12, RPL8, C11orf58, YARS2, PARK7, PRCP, SMARCA2, CSK, NAA25, VCL, ZPR1, LUC7L, AP1B1, RAB14, EEF1D, PUM2, HSPA1L, COTL1, RHOT2, CYC1, HSPA9, NUP98, TPD52L2, TARBP1, PABPC1, SNU13, TBL3, PSME1, SNRPB, FKBP1A, DNPEP, HSPA5, CLPB, UMPS, MAVS, MAP1S, YLPM1, ERAP1, SOD2, SUPV3L1, RPL10A, TNRC6B, UBXN6, MTRR, RPS8, SYMPK, MRPS34, VPS4B, RPS18, GART, BUB3, H6PD, DARS2, CHTF18, EIF4A2, HNRNPH1, TRIP6, ZC3H4, SEC16A, ZC3H14, FAM91A1, DDT, MRPS22, DNAAF5, RIC8A, AP1M1, AKR7A3, MFAP1, PDLIM7, USP9X, GNAI2, SART1, BCL2L13, DDX39B, EIF3D, API5, PELP1, ANXA2, EPN1, MFF, POLR2B, WDR12, PPP2R1A, WAPL, SND1, OGFR, NCAPD3, CUTA, RPS3A, RPUSD2, HDLBP, DUSP3, CPT2, CAP1, RPL31, SLC2A1, USP14, KARS1, STX18, SNRPD1, RPLP2, DDX1, MEMO1, DUSP23, TRADD, DOCK10, ATP2A2, MRC2, CDC5L, SYNCRIP, GRHPR, NFS1, CELF2, OXSR1, LONP1, CDK9, PUM1, FUS, GSK3A, FAM107B, SH3KBP1, STK10, HADH, EIF2S1, ATG3, NUDCD1, APOBEC3B, DERL1, CALR, CSDE1, INTS13, FTSJ3, NME1-NME2, CNBP, RFC3, CIAO2B, PRPF40A, UGGT1, PMPCA, CKAP5, ARHGEF1, SDF4, LDHB, KTN1, STAT1, RHOG, EIF2S3, ATP5PB, POLR2G, ZFC3H1, PSMC1, RALY, DIDO1, PPP1CC, VARS1, PAICS, ARAF, COPG1, HCLS1, CCT4, ARFIP1, VASP, IPO5, RPAP1, LACTB2, KRI1, PPT1, DHX16, TUBG1, ELP2, RFC2, AHSA1, BCL11A, PPIL1, HSD17B11, NNT, SLC25A3, RFC5, CRNKL1, TMSB4X, EMC7, IRAK3, KDM1A, LNPEP, PLIN3, TXN, NCF4, GLO1, APBB1IP, NDUFA12, ARHGEF2, SRSF11, UBR4, BTF3, EXOSC10, CSTF1, TPT1, INPP5D, EEF1E1, NCKAP1L, RBM42, PPID, RPL12, GOLGA2, CYB5R4, BLVRA, FUBP1, GAPVD1, PYCARD, DNM1L, PKN1, NDUFB1, NLN, NTMT1, IPO4, PSMA6, CACYBP, BCAT2, TARDBP, UBR5, ATP6V1B2, FBXO22, BIRC6, PRKDC, KATNB1, INTS5, DHX38, PRKCSH, RAD23B, MCM5, TOMM70, BAX, MRPL4, PITRM1, RPS19, PRPF6, AKAP8L, PSAT1, OXCT1, CTSC, DBNL, PDXDC1, ATR, HDGF, TRIM65, MACF1, EIF4H, ZCCHC8, HNRNPA1, PSMD13, CNDP2, NSDHL, RPL9, NUTF2, EEF1B2, PAF1, RBM15, CHMP7, TIMMDC1, HNRNPUL2, HCFC1, HERC4, PAPOLA, GAR1, MCM3AP, DPP9, PSMD4, ROCK1, HNRNPK, IDH1, BAZ1B, XAF1, CAPNS1, NUP50, GFM1, POMK, HMGCS1, EEA1, LEO1, PDCD4, BOP1, ERH, USP34, USO1, SET, SOD1, UTP4, YWHAG, VRK3, TXNRD1, PQBP1, SNX27, MTREX, SFXN3, ACY1, PARP1, GATD3, ETFA, MTHFD1L, CBR1, RB1, STK26, PCNA, PAFAH1B2, ELAC2, PWP2, LRRFIP1, JPT1, PRPS1, SRSF9, EIF3L, ACAD9, MICAL1, NUDT19, POLR1A, EIF2B2, CLNS1A, ERAP2, ATP5F1B, DDX21, RUNX1, U2SURP, BSG, AP3B1, CLIC4, PPP6C, RHOA, ATP5MF-PTCD1, MRPS9, SIN3A, NUP133, CORO1B, GTF3C4, NSFL1C, GPI, PLOD3, SRSF6, RARS1, PCMT1, AKR1B1, GGA2, TONSL, DNAJC9, LMNB2, GLUD1, ACADM, PSPH, EMC2, RPP30, DDX42, PEA15, FARS2, ARHGDIB, FAF1, TERF2IP, GGH, CAPN2, AGPS, SLC25A6, PDIA4, BRAP, H2BC15, RBM12B, ITGB2, CLASP2, PGLS, ACO2, TMEM165, DDI2, EHMT2, PSMB1, ECHS1, PDXK, WDR33, RUVBL1, DDX23, PSMA7, MCMBP, SH3BGRL3, LRCH4, FLOT1, TPM4, KBTBD11, U2AF2, CSTF3, DDX41, TOR1AIP1, SIPA1, GSR, MED23, TRAF6, UBLCP1, CAND1, DIAPH1, MON2, STAT3, RECQL, PRKCB, GNAI3, ZBTB7A, ADA2, ALG11, SH3GLB1, NUP210, MRPL23, PPA1, GFPT1, DYSF, SURF6, DNPH1, GANAB, DDX5, RASAL3, SGTA, NAA10, PIK3R4, TNPO2, CTNNBL1, CLIC1, DDX50, DBR1, PRPF38A, RRM1, TIA1, TPP2, DECR1, NOMO3, CARS1, CENPB, DIS3, DAZAP1, FLNA, MTA2, CCT3, APRT, RANGAP1, PUM3, CMPK1, RPL24, EIF3H, HNRNPA3, LIG1, EZR, MCM3, PLEC, OSGEP, HSPA4, USP19, PCCB, H4C1, COX4I1, SNX2, WDR81, EMC1, RPL27, PSME3IP1, NEIL3, HADHB, SNF8, MSN, DUS3L, BCLAF1, STAMBP, NDUFA10, PPP5C, PEBP1, DCTPP1, MAN2B1, CAPZA1, AARS1, PAIP2, RPN2, IGF2BP2, C8orf33, DGKZ, SUCLA2, ETF1, TUBB6, DNAJC11, RPL21, CPOX, IKBKG, ALOX12, S100A11, RPS27L, CAPRIN1, H2AZ2, GSPT1, PHIP, DYNC1I2, HNMT, RPL30, UQCR10, CDC42, PSME4, PRKAR1A, TKTL1, PBDC1, NDUFS1, C6orf120, ARHGEF18, PDIA5, RPLP0, GPX1, NARS1, UHRF1, MACROH2A1, CNPY2, COPB2, ADPRS, CHD2, SRPK1, TES, MAPK14, OGFOD1, PTPN7, TALDO1, LAGE3, HVCN1, PFDN1, TRMT2A, FSCN1, SNRPA, YWHAZ, PNPLA6, USP10, SHPRH, H3C1, NUP188, NUDC, ARPC4, CCT5, ILF2, SNRPE, SUPT16H, DCTN1, TFRC, NUMA1, MCTS1, SLC44A1, SQOR, ELP1, LYPLA2, CCT6A, PRKD2, HDAC2, NDRG1, ECHDC1, RCSD1, ABCF2, VIM, ATXN2L, ARL6IP5, NIPBL, NDUFS2, RBM14, SAE1, PGD, ECPAS, TAGLN2, TELO2, NOP56, PAPSS1, PYGB, GRWD1, PSMD7, MPST, UQCRC2, MYL6, QTRT2, CDC40, UQCRQ, TNPO1, SORD, PLD3, LMAN2L, HNRNPU, IGF2R, ST3GAL1, TBL2, NCBP1, MYL12A, ETHE1, DDX18, TCP1, DARS1, DBN1, RPS12, TRIM25, COMMD3-BMI1, SACM1L, GOT2, RPL4, STRN, ZYG11B, FUBP3, CLEC11A, MRPL37, THADA, GSTO1, ACOT8, TM9SF3, PDIA6, QKI, RTCB, HAX1, DACH1, RPL15, PLCG2, ARMC1, DDX27, ACAA1, NOP58, DDX54, KIF22, STING1, EXOC2, NUP62, GNA13, PPP2CA, PPP1R8, SNRNP70, MRPS25, GTPBP4, STOM, SATB1, MDH1, RPN1, TOP2B, CISD2, ARFGEF1, ABCF3, PDCD6IP, SNX1, NBAS, CHD1L, ITGA5, TBC1D5, PEPD, SMARCC2, DCXR, SSRP1, SKP1, ARHGAP45, CYB5R3, ACOX1, SQSTM1, ZNF207, MAGOH, G6PD, MAPKAPK3, BCS1L, SMPD4, DPYSL2, RPS27A, VDAC2, PCBP2, PSPC1, H2AC6, EIF2B3, KDM3B, BCL2, RNF214, RBM39, STXBP2, EIF4A1, SYTL1, PRDX3, KIF5B, GMPS, ALDOA, RUVBL2, YTHDC2, ATIC, PTGES2, DIP2B, CABIN1, CFD, HSPB1, PDHB, EXOSC5, UBAP2L, RPA3, RPF2, RPSA, KIAA2013, UBE2V2, KIF2A, GLRX3, EIF2S2, IPO7, TLN1, MAT2B, UNK, TSLIG3B, BRCC3, PTPN6, TARS1, MAP2K2, CLPX, PPM1F, CNOT1, RPL10, RAP1B, RAB44, PICALM, AGA, CARS2, AFG2A, TWF2, TRMT1, NAT1, PUS1, NPM3, EIF5B, SON, BZW2, ANP32A, PSMB2, GTF2E1, APOBEC3G, MCCC1, CPNE2, RAD21, DNAJA2, REPS1, COASY, MTX1, GOLPH3, SMC4, NSF, DDX47, CPSF2, MOGS, GCDH, SENP3, FDFT1, GTF3C1, LGALS9, EXOSC6, AP1S1, CSE1L, MBOAT7, PGP, EMG1, DHX30, ACADVL, SUMF2, CIAPIN1, PTPRC, FOXK2, TCOF1, VPS51, CTBP1, HACD3, LBR, SARNP, SEC22B, PML, FKBP4, ARHGAP35, THOC1, IGFBP7, ST13, NUP54, STMN1, MLKL, THOC2, CDK1, TRRAP, CLN6, SF3B3, IRGQ, ATP6V1C1, GSTP1, DCAF7, CPSF6, PGK1, TRIP10, RPS2, TRAPPC3, COPB1, RAB5C, UBA3, WASHC4, STRAP, WDFY4, CTSD, ESF1, SUPT6H, SDHA, CSNK2A2, NXF1, RMND5A, FAH, SEPHS1, FDXR, KPNA3, WDR55, METAP1, DCAF1, NAP1L1, RPS28, ANKFY1, SNW1, PSMC3, FDPS, UBA7, DDX20, COPE, VPS28, LYPLA1, SLC43A1, IRF2BP2, LRRC8D, WDR82, TIAL1, EXOC4, TTC27, AFG2B, NIT2, MCM4, NOC3L, RIDA, EIF3B, CNOT12, HEATR5B, RSL1D1, XRCC4, NAA50, WDR46, TIPE2, TBCA, TNPO3, EMC8, UTP20, TOP1, CHLSN, PLXNB2, FIP1L1, LMAN2, UBQLN4, PTP4A2, POLR2A, CANX, USP47, EIF4A3, TAOK3, ATP6V1D, HNRNPH3, HNRNPC, CASP3, CTR9, PNO1, DDB2, TIPRL, CORO1C, ANXA1, HDAC3, PRPF3, TPD52, CHI3L1, NGDN, ATP13A1, HGH1, FMR1, UTP15, LY75, VPS26A, LRRC40, SEC23A, ACTB, PTK2B, PTBP3, CYFIP1, RPIA, TOP2A, H3C15, MED12, XRCC6, CGREF1, ANXA5, ABCB10, PPP6R3, TRIP13, ALDH16A1, RPS9, RPS15A, IPO9, DHX15, ERO1A, M6PR, GLUL, TOMM34, IKZF1, SIRPA, GAK, SPCS2, ANKRD44, FXR1, LRBA, TOPBP1, PHB1, VPS35, WBP11, PPP4C, STIP1, YBX3, RASGRP2, WARS1, EOGT, NDUFA13, LIG3, ARFGAP2, AP5M1, YWHAE, MRPS2, ALDH18A1, MLST8, MATR3, GPS1, MDC1, XPO5, NDUFB9, SPTBN1, DTYMK, SUB1, ALDH9A1, RPS4X, CS, NCDN, PTGR1, XPO6, ATL3, HSPA1B, LSM3, TIMM50, INTS1, RPA1, PRKRA, CD70, CHERP, ATG7, INTS4, STOML2, ANP32E, CES1, PNP, CPSF3, TUBGCP3, GCN1, OGT, HNRNPM, EIF3E, COMT, ISOC2, ATAD3A, PPM1G, CUL1, HAT1, NCOR1, RCC2, GLA, ADI1, SLC25A32, P4HB, NUBP2, OPA1, PDCL3, RTN4, TBC1D9B, PKM, DAGLB, CNOT3, SAMM50, HPRT1, DPP3, FES, RNPS1, HDHD3, CHORDC1, STT3B, YWHAH, RING1, TBK1, RRM2, UBTF, P3H1, CALM3, RRP12, PPIB, SRP68, EHD1, CPSF7, IRF2BP1, SMC1A, PSMA1, ZCCHC3, PHB2, HSP90AA1, PDP1, ANKHD1, MTHFD1, SRRT, DDX3X, EPS15L1, LSM7, MRPL45, ARCN1, ASCC3, BPNT1, TRIM56, TRAF3IP3, TRMT10C, NDUFB10, UBA2, RPL18, LDHA, PRPF31, UHRF2, VCP, CNOT7, SRP14, NDUFS8, SETDB1, TRMT6, HACL2, TUBB, SSR1, LYAR, RANBP9, CIP2A, BRIX1, TMOD3, PPP1R14B, GEMIN4, MAPRE1, NPLOC4, RPS10, CLINT1, AIMP2, RPL7A, MTO1, AARS2, ARID1A, YBX1, SSR4, PGM2, MYO1F, SMARCC1, RBM10, HDAC1, PTPN11, NDUFS7, TACC1, GRB2, TKT, BAK1, EHMT1, CNPY3, HEXA, IRF3, PLEK, SKIC2, AP2M1, NELFCD, UBE3C, EEF1G, YWHAQ, DDX46, POFUT1, CDK5RAP3, TRIM72, PSMD12, RNH1, TSN, LRRC59, NOSIP, TFG, INTS3, PDE3B, NONO, NADSYN1, PRPF8, PIGS, RANBP1, XPOT, MRPL58, PPP6R1, LRSAM1, TTC9C, POLR1G, DNAJC7, NCAPD2, DAXX, ARPC5, GRK2, ADA, UQCRH, C16orf54, GNB1, CUL4A, AK2, PSMA3, DHX36, TRIP12, WDHD1, CLUH, TEX10, ACTN4, RPL3, ARPC3, PLD4, PCIF1, UQCRFS1, CDV3, SSB, RPL35, SRSF10, MSH6, HNRNPUL1, HNRNPA0, RBBP7, NIP7, CIAO1, TGS1, OGDH, BAG6, WDR26, EHHADH, PSME3, DEK, RO60, NPM1, PSMD11, PPP1R7, GRN, MBLAC2, SMC3, YARS1, CTSG, SDCBP, SNX6, AKR7A2, RPL5, CAD, UNC13D, ABHD10, ATP5PF, NUP214, KIF4A, SEC13, PRDX2, VPS18, DCTN4, UGDH, BOD1L1, EIF2B4, RPL23A, UBP1, CPNE3, ARPC1B, LAP3, ACSL4, OSBPL5, POR, NDUFB4, MOB3A, CISD1, LGALS1, MKI67, PRDX1, PTCD3, WTAP, ASF1B, PBRM1, LAMTOR1, PRKACA, HSPBP1, ELOB, MTOR, GSN, AGPAT5, ITPA, HLA-C, FARSB, ACP1, USP15, PPP1R12A, NUP155, VAT1, HNRNPAB, RPL23, FH, TMEM43, HNRNPR, LRCH3, MRPS30, GIGYF2, ELF1, STAG2, DDOST, ARID2, MYH9, HNRNPA2B1, NT5C2, RPL14, HMOX2, PLAA, BZW1, DTNA, NUP153, TUFM, PRDX4, CHCHD2, DDB1, UBA1, URB2, ATP5PO, NOP14, SPTAN1, XRN2, ALYREF, POLD1, HEXB, STAT5A, SNRPA1, ZC3HAV1, RAE1, LMAN1, PDHA1, GRSF1, FKBP3, CUL9, H1-5, PSMC5, EDC4, NACA, NMD3, IGF2BP3, ARAP1, SETD3, PSMC6, POLD2, RRP1B, NAPRT, WDR37, GLB1, VWA8, SERPINH1, RAP1GDS1, WDR41, ASPSCR1, GABPA, EIF3C, PFKP, UFL1, FAF2, CBS, ABHD17B, INSR, KEAP1, CAPZB, SEH1L, RNF213, DPP7, CPSF1, THEM6, RPS11, WDR3, SUCLG2, EIF4G2, EIPR1, BID, PRTN3, PRMT1, MOCS3, HDHD5, COX6C, CTSB, EIF2B5, ADSL, DNAJC3, WDR36, PARN, PA2G4, NDRG3, ARHGDIA, MED1, ANAPC7, AQR, WASHC5, ACTG1, GPN3, PRRC2A, VAV1, VDAC1, SYK, GNL3, IMP3, KHDRBS1, GNAS, ETFB, PAFAH1B1, ECSIT, RPTOR, DCTN2, UROD, PTBP1, MRPS18B, HNRNPF, DNMT1, HSPD1, ANXA4, ACLY, ZMPSTE24, SLC4A1AP, TIMM10B, EIF3I, NOLC1, UBE2N, DRG1, CDK6, CSTB, MFN2, SLC1A4, PUS7, ILKAP, CLCN7, PFN1, FLII, HDAC6, MRPL1, POLRMT, MAPKAPK2, FXR2, NFKB1, UBR2, GDI2, PRKAR2A, CHMP4A, ATP5PD, DPP8, NAGA, SUPT5H, LPCAT2, CORO7, HTATSF1, CA2, TRAPPC8, AK1, MAT2A, SMARCA5, KPNB1, DDX39A, CPT1A, LUC7L3, TUBA1B, MTMR1, CPD, POLR2H, NIFK, BTK, USP7, PTER, EEF2, HEATR3, FASN, FKBP5, SF3B1, EIF4G1, TOMM22, AHNAK, TRAP1, PABPN1, PARP10, POGZ, PDS5A, HUWE1, RNGTT, SEC31A, XPNPEP1, DHX9, DCPS, DOCK2, SF3B2, PITHD1, CD74, PPP2R2A, ARMH3, UQCRC1, TMPO, ACAT1, EHD4, RPL19, UBE2M, POLA2, AIFM1, FARSA, SFPQ, POLDIP2, DNM2, SLC1A5, SF3B6, VCPIP1, SFXN1, IQGAP2, DOHH, UTP14A, SWAP70, TMED10, CCDC124, ILF3, APAF1, PITPNB, BOLA2, NCLN, BRAT1, PSMD14, PPA2, BCCIP, LYN
